Paper: PMC12627872 (part 2 of 2)
Source: Rummagene, which extracts columns of genes from supplementary tables. Genes are given as human symbols even where the study used another organism, and not in the table's order.

Column: Table8.xlsx-Table_S7-2turquoise-Unnamed_0
Genes (2175): SRSF11 DEK ZNF567 HES7 EVA1B GPBP1 PPP1R2 ZNF292 REXO1 ATG4D TAF1B ARL1 LAMA5 RFX1 DEGS2 LRPPRC ZNF347 CCDC43 ZNF561 ABRAXAS1 KYAT3 UBA6 GTF3C3 BDP1 PTPRU ZNF708 ANK3 ARFIP1 EMD WDR90 CIMAP1B DENND4C SEC23A ZNF175 DAZAP2 KIFBP PATJ NUDT16L1 ADARB2 GDF7 ZSCAN29 CNNM4 APC RTN2 IREB2 RIMOC1 SECISBP2 SHBG AZI2 TNPO1 PRKACB OTUD6B BBS7 FER ATP11C VPS41 SLC26A11 COIL ZBTB48 CASZ1 PHF6 RABL3 DPY19L3 USP1 GNPDA2 CEP350 ATP11B ATG4A FTCD PRRC2C ACTR2 RBM39 MAN1A2 USP33 EPC2 SOWAHD ADAMTS8 TNK2 INTS7 METRNL PLCB1 TUBGCP4 STXBP3 ARMCX3 TMEM259 DVL1 CNOT2 ARHGAP18 UFSP2 CHST2 MPND ILRUN IMMT TAB2 BRD7 DNAJC28 TMEM53 FBXL8 ZNF678 ZNF703 PLS1 LAMP2 CRACR2B SLF2 BRD1 HTATSF1 RICTOR OFD1 FRMD4B RPAP2 DBT IFI27 GCGR SNX21 INPP5F NPB ALKBH2 FBXL14 PRRC1 PTK2 KIN EXOC5 PYROXD1 NT5C ZNF354A OPLAH ADAMTS3 MRPL41 MICU2 KDM6A DALRD3 ATAD2 MYO1B RPGRIP1L PIP5K1C RB1CC1 DCTN4 MLLT6 FBRS PRR14L MIS18BP1 COQ8B KLHL7 ZNF33A CAPZA1 PPP2R5C GPALPP1 CD84 OXT ITGB1 SETX FAM3C ZNF146 ARID4B SLMAP TOPBP1 IFT27 CKAP2 IFT88 NEMF UBE2W ATMIN UPF3B PDE1A NBAS HECTD1 DYNLT2B IL32 FOLR3 GCFC2 ARFGEF1 RBBP7 ADAT2 IQGAP2 BAGE3 TRAPPC6B ZNF880 SLC35D3 MECOM ITSN1 KANK4 SFXN3 LAMA2 ATXN7L2 TADA3 VTI1B CDC5L AP4E1 HBS1L PIK3C2A DNAJC21 ARRB2 SCYL2 NAB1 CAB39 APBB1 RANBP6 S100A3 NPEPPS ZNF37A LRATD1 SAMD1 DDX60L ZNF816 NUCB2 MTIF2 ZNF117 ESCO1 CAMK2D SHLD2 KANSL1 SNX5 SREK1IP1 ZNF616 OGFR EIF3L ERGIC2 FCHO2 SRCIN1 TPP2 CCNG1 PTGIR PPHLN1 PLA2G4A SBF1 ENOX2 ZNF260 EEA1 DACT3 SRPK2 MAP7D3 SREK1 CC2D1A ZDHHC17 ATP8A1 PRR13 POC1B SEC62 HSD11B1L RDH11 MLH1 CFH AP4M1 ZFPM1 SLC35B3 NCBP1 ROCK2 IFIH1 RHBDD2 ATG9A FIP1L1 LCORL SOCS7 ZNF689 INPP5K WARS2 ZC3H11A FAM167A PHAX TRPM7 CSE1L PPP1R9A MIB2 CNOT7 HMCN1 SPINDOC IKZF2 MORN1 ITCH CAST WFIKKN1 FEZ2 USP48 PRPH AGL SPPL2B AKAP10 FUT1 AKAP11 CPAP CDC23 SOX1 USP28 SRC GPD2 ESPN NXNL1 ATP2A3 DPP4 ZDHHC5 ZNF28 CREB1 SLC75A1 SLC66A1 MIPOL1 OSCAR VCPIP1 ZNF596 TMEM127 AIFM1 VARS2 ECHDC1 ATL2 ZNF429 KATNB1 ZBTB35 ANO8 DLL4 IPO5 ZNF675 ME2 SCFD1 THOC2 TSHZ2 CDK20 ORC2 FNIP2 ZFC3H1 ATR CEP63 ZFP62 NSF NUDT9 JRKL CLIC4 ZNF600 ZC3H14 ZBTB41 RGS14 CFL1 TMEM234 CLDN5 NCK1 NCOA4 IRAK4 WDR13 KIF17 CENPC RBMS1 ALDH1L2 CLCN3 ARVCF RACGAP1 S1PR4 FZD3 ZNF513 CACNA2D1 STK32A HMGN5 MON2 STAU2 LUC7L3 SCO2 RIMS3 NHLRC3 SYTL1 CCDC50 UBXN6 PRR36 ACOT1 KLHL17 USP24 DNAJC1 LARS1 CANX AASDH SSB NOAZFP ACACA PIK3C3 XPA MORF4L1 MRPL55 BNIP2 IGF1 BCL7B STXBP4 SMARCE1 TTC39B SLC15A3 CDC40 MYSM1 PARG FGFR1OP2 WAPL ELOA MANEA TESK1 PSMD5 ITPK1 TBC1D25 PRMT2IP ACADSB ALCAM CEBPZ IRF7 ZMAT2 PLRG1 ERBIN SOX7 STT3B DENND4B RAPGEF2 ATAD1 SLC25A29 ODR4 TEC PCSK1N CRYBG3 CKAP5 COG3 AP2B1 BCLAF1 TTF1 LNPK MFN1 C6orf120 NCKAP1 F13A1 SUCO NEXN ALDH3B1 FEZF1 TMEM167A HS3ST6 AMN ATG5 ZBTB47 ARX USP8 IDH1 TPRG1L USP25 UFL1 ZBTB33 LPCAT2 ARMC7 WDR48 PRPF40A SLC35A5 USP15 HPS5 SCAPER USP7 SEL1L UBR2 PALB2 PGGT1B SPIN1 WDR75 LCOR DLD DICER1 ITPR2 TLNRD1 RPRML PPP2R3B TMEM131L FAM181B RRM2B TFE3 PDHX CPLANE1 ARHGAP12 SPTLC2 GNA11 CWC15 NXT1 RGS9BP PCNP LMTK3 MACROD1 GALNT7 YJEFN3 OLIG1 ZNF746 MYOZ3 TAS2R20 RBM27 VPS4B ZNF654 MNAT1 PSMD1 NDOR1 MCPH1 VPS37C DMPK LIMD2 SIVA1 GDI1 GNAI2 ESF1 AKAP9 UTRN MAP3K20 BMP7 GRINA MRPL3 DDX50 HELT TIMM17B LRRK2 LIN7C PLD1 EDEM3 EMX1 CTNND2 CILP2 ZNF791 BECN1 NARS1 MDFI RABGAP1L WDR47 GEN1 DNAJC10 DENND1B NUP50 FADS3 ZNF92 HELZ PPIP5K2 PTCD3 POLR3F CERT1 PHF1 MAPDA THAP9 DHX29 UBA3 ANKRD12 ANKMY2 FBXO6 SSBP3 CCAR2 AP5M1 SP100 YME1L1 MXRA7 DYNLL2 FOCAD DOK7 NDUFAF7 PHF14 AGRP UBXN4 MDM4 TET2 SPMIP8 PPP1R9B TACR2 YTHDC1 ZNF441 AGPS BAGE5 IQGAP1 WNT7A PRKAA1 AQR INTS1 RNF2 CDC73 KIZ DEF8 ICAM5 ZMYM2 ALPK1 KCTD2 EHF ZNF280C LEMD2 RPAP3 CHD9 ARHGAP21 PEX1 INTS2 EIF3H FARSB PARP8 CIB1 SLC35D1 LRP6 MLF2 CST7 ABCB7 SMG9 GALNT1 SETD2 FIZ1 ZNF282 ANAPC1 DYNC1I2 MLLT3 ASCC3 TBC1D10B DOCK7 OSBPL9 DPF2 RASD2 USP32 PTPN13 CLTB ZEB1 ARHGAP29 RTL6 CDC42EP5 NUP107 METTL14 RBM26 CLEC3B MAPK7 MVD NUP160 LYSMD3 ZNF660 SLC25A13 POMT1 NXN CEP135 FGFRL1 ITSN2 PKN2 ELP1 SMARCA1 SETD1A GCC2 DCBLD2 DOCK10 TPR SMAD2 ZNF699 ERC1 LGALS8 VPS35 ERCC4 WBP4 COL13A1 ACSL3 RAB3GAP2 ATP6V0E2 MAP4K3 CACTIN PLXNB1 NME7 REP15 SAMD14 PXN NKAPD1 LY6G5C TRIM7 BAHCC1 TMED4 CLDN23 DMXL1 ZNF302 FAM110D BRD4 GOLM1 HDAC5 USP16 SLC19A1 EML3 ANAPC4 CEL MAN2C1 IARS2 NDST2 MPP7 TTC22 MED23 DYNC2H1 RAD21 ATM PHLDA3 VPS13D MIER1 MAMDC4 MTNAP1 FAM13B HOXB9 HNRNPR YTHDF3 CCNT2 ATP2C1 ADCK5 IDE PAK2 INTS5 DDX1 ZNF91 MMAA C11orf58 U2SURP LYRM2 EFR3A CAND2 PLEKHA5 TBC1D23 HSP90B1 SCARF2 ZZZ3 ARL6IP1 ZFAND1 PPP4R3A TPRA1 EIF2B3 RO60 GPHN RDH13 ANTKMT PRPF38A KRABD4 ZNF721 MUTYH ZNF354B RELCH MBNL2 COPS4 HACL2 OPA3 REV3L REST PDS5B TMEM260 BTBD1 DHX9 TAX1BP1 PRPF39 MTF2 MAFA CSDE1 CTAG2 SNX33 FSCN2 ZNF254 TSC22D4 ARHGAP5 CDK5R1 ETFDH CEP57 PPP6R2 PCSK4 NUP133 TIMM29 STYX CYS1 MTM1 DNM1L KCNC3 C4orf33 EEIG1 STK38L TRMT11 WDR19 ZNF350 PTPN23 MYO5C UQCRC2 JUND GDI2 UCHL5 ZNF407 LOXL4 RARS2 KLC3 SP3 DST NPAT PPFIA1 LIMA1 ZNF221 QRSL1 FNDC3A CEP95 RASIP1 BBC3 PTPRN2 MBOAT7 DNAJC13 GRIN2D RALGAPB LRRCC1 DBX1 UTP20 API5 ZNF638 MIB1 SP140L BOD1L1 GNB2 ZNF205 GGNBP2 DOCK2 PPIG PRPF38B BAGE4 PIAS2 ZNF644 GPR68 SEMA3B FBRSL1 CLOCK MORC4 RSRC1 CEP128 SERAC1 BARHL1 SPART PITPNM1 FDXR RNGTT METRN BAZ1B CYBA C8orf58 SRBD1 CEP152 DDA1 USPL1 DVL2 TMX3 TMEM263 VPS26A DPP8 CD164 ZNF776 MESP2 FKTN INTS4 NKAP ZYG11B SPSB4 PPP1R26 ZNF747 VEPH1 AASDHPPT CRIP2 RBM41 IPO8 RSPRY1 C1orf167 DDX52 ATL3 NSD3 PDS5A IBA57 FOXD3 FASTKD2 PCLO LPAR3 NEDD4 FUZ EIF2AK2 ACSL5 HLX CCDC183 DHX36 SYTL2 ZNF224 ZSCAN18 ICAM2 CCDC186 HPS3 TTBK1 CTU2 ZNF770 EIF3A TXLNG VEGFA PCMT1 TMEM144 FXR2 POU6F1 TAB3 ADGRA3 ZNF613 LRRC40 IRGQ RALBP1 MLLT10 MGRN1 TMEM187 MITF TRPS1 PDLIM2 RPS6KA6 TBC1D10A DEPP1 XPO4 FHIP2A TWF1 GAPVD1 CFI LIN37 GABPA IWS1 PBRM1 ZNF732 IMPACT RPL18A CHST14 UGP2 ELP2 FMR1 HDGFL3 SCX LIN54 WAC TAF15 HBP1 ZBED5 HNRNPA1L2 PANX2 GOLIM4 NTNG2 PPCDC ZFR SMAP1 ARMC8 FIGNL2 LIN7B CALD1 ZNF787 ZNF576 CSTF3 PIN1 KIAA0586 NUP155 PROSER3 CCK MGA BLZF1 MPHOSPH9 FAM222A SHANK3 EMC2 CHD8 RASA1 USP9X NIBAN1 DDX6 GSKIP PINLYP DLG1 GMEB2 CEP290 METAP1 MISP3 BROX SIKE1 COPS2 MDM2 EHBP1 BCAP29 ZNF12 GDAP2 USP45 CCDC85B CCSER2 ABCB8 NADK2 ANKRD26 SEC31A MMAB PEX6 PELI3 FUOM L3MBTL3 ASAH1 R3HCC1L NCOR1 PHIP IP6K1 ZNF518B BLOC1S3 G2E3 PPP1R13L ZNF764 POLD3 SCN1A RCHY1 PRMT9 TBC1D32 CARD19 HAT1 TMEM168 N4BP3 CASP9 SIRPA CRTC2 ACAT1 ZMYND11 SACM1L VWA7 BICC1 FOXQ1 NANP SLC39A4 BRCC3 TSPAN14 MFAP3 ARID4A LRIF1 VIRMA DDX59 USF2 C21orf58 LAMA4 HMGXB4 COG6 SOCS5 SEPTIN7 SV2A MBD6 MACROD2 THUMPD3 GASK1B FBXO38 ZNF45 ZER1 STPG1 EPS15 PSD3 WDR36 QSER1 CDKN2A RBPJ MED6 SMG1 SLC39A6 EDRF1 RASSF1 NRG2 URM1 WNT3A ANGPTL6 RSF1 LRRC8D ANKRD54 ZFP30 HIC1 SKI STK26 STRBP FREM2 KCNQ1 SOX21 STAG2 RASAL3 PRAG1 B9D1 SPINT2 PHF2 PARP10 BCCIP EPHX3 SHOC2 DOCK11 OSBPL8 ZNF614 NPDC1 CCDC24 MTHFD1 CLK4 S1PR2 POU3F3 TRIM38 MCM8 LRBA TRNT1 CNOT10 GABRD YJU2B MAP3K1 MAP3K4 FMNL2 RAD17 TCTN1 LZTFL1 KIF2A PPP6R3 C1QTNF4 CEP70 WNT9A RAP1GDS1 CEP170 UGGT1 PIGK XRCC1 POFUT2 ERF ACY3 CHMP1A COBLL1 IFT80 CEP295 ZNF585B ZNF799 LONP2 CCDC88A C5orf24 UROD HYCC2 PPP1R21 HIBCH ZNF605 TMBIM1 SKIC3 CHADL VPS36 FKBP1B RAP2A NOTCH1 BRF1 RFX7 KLK11 ZNF611 SYNJ1 DCLRE1C COPB1 OPA1 CAPZA2 WNT6 CACNG1 GAS6 INVS FAM110A SHTN1 ITPKB ZNF276 UBALD1 B9D2 RRM1 ZCCHC3 PPP3CA SUPT16H FMN1 TMTC3 MEF2C CDADC1 ATRX WRN CEP43 VPS13B ALKBH5 ACP1 GPR143 UCKL1 SCRIB NVL ZNF43 USO1 WIZ PRXL2B GPR6 SET PUS7L ZNHIT6 VPS13C RDX TARBP2 IDI1 DCLRE1A TMF1 SPACA9 TP53I11 DARS2 PTBP2 CYSTM1 SDR39U1 FAM171B BTBD7 CBR3 CDC16 RAB8B GTPBP10 C5 DEDD EPB41 HERPUD2 SPOPL VTA1 GRAMD1A ADD3 FOXG1 CPSF3 TP53BP1 MMUT ZNF845 KRABD5 CRYBB3 PWWP2B MORN3 FBN1 ZMYM1 SCRT2 BIRC2 ZFP36L1 TRIP11 OGFOD3 DROSHA CCDC82 OBI1 MRPS31 ZNF598 NPTX1 HOOK3 SPAG9 TNIK SCP2 TYK2 SELENOO ARL14EP ATXN2L SLC49A3 SPARCL1 PDXP WTIP DENND6B GOLPH3L CSRP1 AFG2A VKORC1L1 RAB11FIP5 MAB21L4 FILIP1L PHTF2 LZIC MRE11 FERRY3 ZFYVE16 ANKRD17 FAR1 POSTN CNTRL PRPF18 TFEC MTAP RNF20 ZNF107 ZNF14 CCSER1 AAR2 PMPCB SIPA1L3 CC2D2A MPHOSPH8 TCEA1 ACBD5 ATF2 MYPOP HACD3 DOP1A PNN CLCN5 POLR3B ARFRP1 CHCHD3 PARVB ZNF143 GORAB RND2 SESTD1 GFM1 MED13 UBR1 MED15 ARRDC1 CCP110 TRIM23 SRFBP1 TMEM115 PML FZR1 HS1BP3 FNIP1 NAXD CCDC59 UEVLD ERCC6L2 AP3B1 HES4 ICA1 SH3GLB1 CCAR1 HOXD11 TASOR ERBB2 RUSC2 MSH3 RTN4R P4HTM STING1 MPDZ CDK5RAP2 SSR1 EIF4G3 PIK3CA LBX1 VPS4A CTU1 ZNF594 NUDT12 NKIRAS1 SUZ12 NUDT21 UBE3A KIAA1586 HBQ1 SNX6 EIF2S2 TRIM44 THAP12 SYNE2 TOGARAM1 MCM9 GIT1 TM9SF3 FGD6 ORC4 AGGF1 MRPL11 FKRP TENT2 POLR2B ANKRD36 GOPC CAND1 ZNF41 TENT4B MAPK11 NBEAL1 EVI5L SYCP2 UTP23 ZFX SUCLG2 UBR5 LCA5 RAD50 IFT74 GTF2H1 ALS2CL TMEM121 GDPGP1 HDAC7 GOLGA4 RAB18 ZNF334 IBTK KLHL8 NT5DC1 PAXBP1 BCAT1 IPO11 INTS10 EIF4A2 TBC1D10C COPB2 SPATC1L CEP97 TBC1D15 BPTF GPR173 RASGRP2 ANKRD13C VPS37D ECPAS TAOK1 ALMS1 GPS2 FXR1 FAM204A ZNF75A TGFBR1 BLTP1 ARF5 UBE2R2 HDAC2 TNKS2 SPOCK2 HSD17B8 ESAM VAMP7 FAM91A1 MNT SAMD9 CEP192 WRAP53 NOL8 INF2 RIPOR1 SNX14 CDC27 ANKRD9 STAM2 TNNI2 TERF1 KCTD17 TEKT4 KMT5C ZSCAN12 WDR35 GNPAT ICE2 UBA5 PLXNA3 SUN2 RAB11FIP3 ZNF446 ACVR2A PKIG RAB3GAP1 MIA2 ZCCHC24 RSRC2 GLIS2 TRIP12 LTV1 ASNSD1 NCKAP5L FIG4 GNG7 PEX16 WNT7B STRN TOPORS EIF5B CFAP410 SETMAR SMC4 TJAP1 TMED2 LRRC39 CDC42BPG ZNF761 TLK1 CPSF7 NAA16 RNF19A TMCC2 POLK ABI1 SAR1B TRNP1 CSNK1G3 SPTLC3 GPATCH2 CLASP2 EBF4 UGGT2 SCN9A ZNF518A CADPS2 MED25 SOCS4 IL6ST NAV3 LOC441239 AIMP1 ZNF451 EPS8 PRKD3 INCA1 HSD17B12 PEX3 PTPN11 TASP1 HNRNPA0 INTS13 SENP6 MRPL42 ARHGAP27 TLE3 STAG1 GOLGA5 SP5 NIPBL CCDC112 CCDC102B PGM2 ALKBH8 DNASE1L1 RAB11FIP2 PROS1 RIC1 FBF1 TFPT CDK10 ZNF439 KDF1 AGAP3 PIKFYVE GALNS FBXO11 TAF2 ADRB1 METTL26 KIF3B PPP2R3A ZNF615 ZNF566 HNRNPD NFXL1 CUL3 KISS1R AMFR MTMR2 ZNF148 TRAPPC8 SNX4 POLRMT LDAH GPR162 FXYD3 VPS54 RAPGEF6 HCFC2 FGD4 ADGRL4 CHTF18 ZNF668 SLC25A12 NAALADL1 TRIM62 HERC4 RIF1 PTPN3 CST6 MAPRE3 ATP6V1F SRP54 EXOSC3 SAPCD2 TTC21B LEO1 KIAA0753 SBNO1 CROCC GTF2A1 TYW3 PSMC1 PTER CNBP TMOD3 ZNF701 SLTM TYW5 GTPBP6 TECPR1 USP34 CNTLN ZNF431 ATL1 SMC6 MTERF2 GPR157 KLHL26 NCBP3 ULK1 SLC35F5 IFNAR1 TPST2 DLGAP4 SCARB2 TRPT1 ZNF136 ZNF484 CLINT1 MAP1S KCNK15 GNPTAB ATP6V1A TRIM37 HEATR5A USP47 KIF16B POLA1 ERLIN1 ARHGAP4 PCF11 WDR11 E4F1 TOMM70 CCDC14 EED PPP1R16A KIF3A ZNF836 PRICKLE3 SUCLA2 TUT4 ZNF134 LYST NAA35 UNC93B1 ANKRD36B SPICE1 MOGS ANKRD50 THOC1 XRCC5 DVL3 ZNF512B NTN5 ZNF300 HACL1 PROSER2 MKLN1 ATP6V1C1 ERI2 THAP7 PRP4K ACADM BTAF1 FAM184A THUMPD2 SLC25A24 SLC4A1AP BHLHE23 ADNP CARHSP1 ODF2L DDR1 LTN1 KLHL35 HLTF SENP1 ZFP1 TRMT61A ZBTB11 GTF3C5 NEK1 ZMIZ1 LDHB VPS50 RBM25 WASHC4 MRFAP1L1 SDCBP MRC1 CACNG4 BMPR1A SYVN1 MED9 VENTX PHKB EXOSC9 SLU7 RPE UBXN2B CCDC184 PAM ZNF555 SETDB2 SEC63 GPATCH11 KLHL4 CLASRP TDP2 MAN1B1 TBC1D8B UTP14A GXYLT1 AP3M1 SDAD1 TIGD5 MAN2A1 RTBDN AFMID GPSM2 B3GAT3 CAMK2N2 UPRT GADD45GIP1 DAAM1 MYG1 MOB2 TRIM24 N4BP2 EPS8L2 STXBP5 GATA6 SOX17 SEMA3A CD7 RESF1 TM9SF1 SLC10A3 NSRP1 MTUS1 TMEM87B ST6GALNAC3 PPM1F MED4 CLCC1 ULK3 ZNF480 TTC27 PIGN DIAPH2 SGCB ACTR8 SERBP1 RNF181 NBN MTCH1 ZNF184 IQSEC1 PIK3CB SAMD4B ANGPTL8 CD82 PUS10 TUBGCP6 DDX51 ATE1 SNX2 RASL10A GOLGA1 THUMPD1 DSC2 MAPK14 MYCBP2 HOOK1 TNPO3 NKTR SCAF11 IL15RA PPP4R3B FBXL19 DNAJB12 RPA1 PHF20L1 STK3 ARHGAP23 ARPP19 MRPS22 TNFRSF4 JUP MIER3 PDE4A APOOL SNX13 WDR89 MED29 REX1BD TEAD3 TOM1L1 UNC13D ZNF326 MINK1 ZRANB3 ACE CHM XPOT MIA3 DHX57 BRWD3 AIDA RAB1A PRR18 MNX1 NRDC STK11IP NSD1 METTL4 OAT HMX3 ZSCAN16 CITED4 SLC25A46 RASAL2 EEIG2 BRD8 FRS2 BIRC6 GFOD2 NUB1 VWA8 CEP162 WDR44 MET CCDC171 RAB35 PEX11G FGFBP3 ASPG BBX ISCA2 MSANTD4 GIGYF2 MKKS CAPRIN1 WWP1 FGFR4 ACAP2 MTREX TWSG1 NSMCE2 HGFAC EFHD2 EXOC1 DPP6 CASK PALS1 C3orf38 CLTC SQLE DCAF6 UCN CWF19L2 HPS6 RPL18 NAP1L1 PITPNM2 FOXN2 NSA2 BLTP3B EFCAB7 FAM151B PHLDB3 CUL5 ING3 AGTPBP1 SCN4B TMEM210 SMC5 RAI14 TRIM22 NR3C1 ATP8B4 ARHGEF15 ZNF432 MAP4K5 MAP9 CHML LACC1 ZNF100 ST6GALNAC6 YTHDC2 SLC30A9 SLC30A6 KLHDC9 KPNA3 ARID2 SLC39A10 ATG4B MBNL1 GMPS FOXE3 UBE2Q2 NEDD1 ARHGAP39 RHBDD3 ENDOG TLE2 ARHGEF12 GTF2H4 SPNS2 ZBTB7C SMNDC1 MRPS9 ATAD2B CASKIN2 TUT7 ARMC5 ZNF837 PAIP2 ZNF316 ZFYVE28 TMEM87A C1QL1 LRWD1 PJA2 EMSY RARS1 GGTLC1 CFHR1 BCL6B KIAA1143 SETD7 RAP1A FBXO9 MIGA2 UPF3A ZW10 UBE2K ZFYVE27 PIBF1 LENG8 DDHD1 TTC3 DOHH WDR33 TYSND1 VPS13A HCN3 SACK1E CACUL1 GTF2I SREBF2 WDR41 RMP64 ZSWIM4 RABEP1 STAMBP POT1 MTIF3 ARFGEF2 USP43 FOXL1 CNOT6 ANKIB1 TRMT5 ZNF140 ZDHHC24 FBXO48 CAPN15 IMPA1 MYO5A ZBTB6 GFM2 ZNF813 JAK2 BCAP31 ETNK1 SF3B1 NIN EXOSC4 FNBP1L MED14 APBA3 ZBTB7B DNAJB14 TRMT2A C3orf18 TSR3 HSF2 SPTLC1 LRRC61 DNAJB2 MBTD1 RPS6KC1 PPP1R12C AAMP UBR3 ZNF319 HDAC8 RING1 FAM149B1 MYO9A PPP1R12A FAM76B ERP44 FOXC1 ZRANB2 TRADD MIOS ZNF707 GMCL1 POGLUT1 GJD3 ZMYM4 NEURL4 GOLGB1 XRN1 POLR2J VRK2 POGLUT2 C2orf81 TDRD7 MAP3K11 CWC22 HOXC12 C1QL3 ATG3 ARHGAP45 STMN4 HSD17B4 RBM18 RALGAPA1 ZNF562 ZNF440 ZNF790 PRKDC CNOT8 NF1 TP73 ZNF507 CUL2 PSENEN RIC8B EFL1 ADRA1D TPGS1 SDCCAG8 RECQL FERMT2 SHPRH ZNF83 TCF15 SMARCAD1 ZNF384 DIS3 DDX46 INTS14 C2CD2L RANBP2 TMEM131 TBL1XR1 ZNF253 PANK4 DCUN1D1 FILIP1 ZNF558 ANP32E MTDH STK38 TAF1A KRIT1 SLC39A13 DLEU7 ERLEC1 ACAP3 CCDC66 CTR9 ATP6AP1 THAP6 NSUN3 PGPEP1L DARS1 TRIM33 SPATS2L ZNF468 PAPOLA RPRD1A RBAK LATS1 KDM5A ZC3H13 ROCK1 KIF13A BCAR1 PLS3 KCTD11 MTMR10 ZNF777 NAE1 WASHC5 CCDC25 WDR70 RARRES2 DPYD SNRNP48 NUP205 EHBP1L1 LMBRD2 PRKD2 BLOC1S4 EPRS1 SSX2IP NDUFS1 HADHB ERCC8 ZNF780A DMXL2 BAZ2B CTCFL SMC2 TRIM11 BBS4 TUSC1 CFAP97 KTN1 ATOSB TRAPPC13 GAS2L1 CBX8 CDC42BPA EPS8L1 ZNF33B PTPRK PTPRCAP TTF2 ORC3 TRAF2 DMWD MBNL3 RTN4RL2 GLMN HES3 CRB3 FUT8 DHX40 CD2AP DMTF1 ITFG1 FBXL5 URI1 B4GALT3 SMARCA5 TAOK3 PIK3CG DRD4 CEP120 SMC1A RABEP2 KMT2B RHBDF1 B3GNT7 TAOK2 ZNF865 CCT6A NMD3 OXR1 SEMA4C C3 APPL1 TOP2B CTDSPL2 COMMD5 SPATA2L CAPN7 KIFAP3 PPIL4 PUF60 KRR1 UBXN1 ZBTB26 PGAP4 MORC3 MIIP UPF2 MIDEAS SLC6A16 ABCD3 ZNF322 PHF3 ADAM10 CPSF2 ZNF844 CNOT1 TP53I13 COQ10A IER5L CWC27 TRIM2 PAGR1 ABRAXAS2 ZBTB24 LHX3 PCM1 ZNF181 RB1 MECP2 NGLY1 CGNL1 MYO6 ZNF850 SMC3 DUSP8 PAXIP1 RFC1 MICALL1 CRNKL1 EVI5 DSG2 ACOX1 VPS45 RNF8 BATF2 ADGRV1 CGGBP1 IFT38
